Paper: PMC10358203 (part 1 of 2)
Gene lists read by software from the paper's tables and supplementary files (Rummagene). Names were converted to human gene symbols, whatever the organism studied; row order is not kept.

Column: CAM4-12-14851-s006.xlsx-Up_Pathway2Protein-Gene_name
Caption: enrichment analyses of the DEPs using the GO and KEGG databases (Tables S5 and **S6**)  Table S6  Click here for additional data file
Genes (340): TUBB3 LRRK2 SNRPD3 SRSF1 TRRAP PLOD2 ITGAL LSM6 PTPN1 H2AC25 ACTG1 TCOF1 MCM6 DVL2 DCAF1 PYCARD KRT18 RPL31 NAMPT PPID PPIL2 XPO5 ITGAM AMACR HMGA2 TAP2 GUCY1A1 PIGR SSH3 APBB1IP CYBB PDIA4 CTSZ RPLP2 MYO1F TXNDC12 MMP9 EEF2 YWHAG SOAT1 ETV6 HNRNPU PPIP5K1 RPL23A GTF2I TRIM25 TFRC UBE2I LCP2 SUMO1 UBA3 RPL29 HNRNPM PLD3 PFN1 SF3B6 MPG RAB31 YWHAE RPL26 NCEH1 PRPF38B ARPC1B DDB2 PLCD3 LOC102724594 YWHAQ XRCC6 SIPA1 DNM1 RPLP1 CAMK1D CRYAB SMAD5 SF3B5 FUT8 BCL2 PCBP2 DDX5 AGAP3 EIF4A1 FCER1G U2AF2 DHX38 STK3 NOP56 H4C1 HLA-DMB CNOT9 AHR AMPD3 DIS3 YWHAZ SEPTIN11 RPL35 CHMP4B VAV1 CETN2 ELANE TYMP LYN MBOAT7 PSMB9 KDM3B ARF5 RPA1 XRCC5 ENO2 XRCC1 ACSS2 H2AX EGFR MET CDS2 TBXAS1 ARHGDIA IL4I1 DPYSL5 NNMT KPNB1 SRSF2 PKM CORO1A PTPRC IRF5 ATG7 SEPTIN9 HNRNPC H2AZ2 SP100 PAPOLA ALOX5 FLOT2 SAMHD1 PLXNA1 HDAC2 ITGB5 TMSB4X RPS9 YBX3 SIRPA PRPF6 HLA-DRA PGM2L1 DPYD JUNB HNRNPA1 ITGB2 ITPR3 ITGAX ANTXR1 HLA-DQB1 AKAP13 FAU STAT1 SNU13 TGM2 RUVBL1 POLR3B NCKAP1L RPL27 ACTB PSMB10 BUD31 CTSG SRSF9 CMAS MCU NTHL1 HMGB1 NOP58 RPL4 RPS5 S100A9 RPS24 SRSF3 IL18 MCM3 SEPTIN7 MAPKAPK3 MPO TUBB BLVRA IFI30 TUBB4A RPS15 BLM PPIH DSC2 RPL6 MAP3K5 PDGFA DHX58 MAML1 THOC3 RBBP4 CASP1 NHP2 CSK ZNF768 ARHGDIB SF3B3 ALG9 VKORC1 LBR TRAM1 P4HB PRMT1 RBM8A PBRM1 PYGL LIG3 PLOD3 RPLP0 CAPN1 ELOVL1 EFTUD2 STK4 RPL11 RAB3D SCIN PCYT1A EVL GAR1 MID1 SAE1 CDK9 LSM5 TKT CDC23 BMS1 MAX TOP2B WDR33 SF3B4 GALNT4 DHX15 CKAP4 LMNB1 LSM4 NLGN2 RPL36A GALNT11 PYGB ALDOA SEC24D ACLY LIPA XPC EXOSC1 FHL1 FERMT3 PFKP SERPINB9 DCTPP1 RMI2 DNAJC1 CNOT7 PML PPT1 AGPS EDC4 RHEB TXNIP MARCKS COLGALT1 TPK1 TAX1BP1 CAMP GTF2E1 TAPBP RAB11FIP2 STT3B MYO1D SRRM1 CTSD ITGB4 TUBB6 APEX1 JAK1 MYO5B DCK OGT ITGA3 S100A8 ERO1A FLOT1 AKR1D1 SLC27A3 TNFRSF12A RBMX FGF2 MAP2K6 RFX5 POLR2E SRPRA AKR1C1 OAS3 ALDH3B1 RPL28 NCF4 ZMAT2 SMARCD1 LMNA PARP4 SPTLC1 SFN DKC1 YWHAH MCM2 LPCAT1 CASC3 GBP2 PCNA RBM28 MACROH2A1 NUCLEOLIN STAT6 GUCY1B1 TAP1 EWSR1 HLA-B HK3 CAD RB1 LSP1 TRAF2 MACROH2A2 RPL32 CD63 FCGR3A GAA DUSP3 H2AC7 PTPN6 H3C15 ITGB8 CTNNBL1 MSI2 DCP1A

Column: CAM4-12-14851-s006.xlsx-Down_Pathway2Protein-Gene_name
Caption: enrichment analyses of the DEPs using the GO and KEGG databases (Tables S5 and **S6**)  Table S6  Click here for additional data file
Genes (543): NAGLU DCN DMGDH ACOT4 MYH10 XYLB FMO4 CYP17A1 PCYT2 LPA CA2 GCSH NDUFA8 ALPL KYAT3 MTHFS NDUFS6 L3HYPDH PC MT-ATP8 PLAT BBOX1 APOA1 COA4 KYNU ACO2 VWF SLC3A2 CD55 PDSS2 SLC33A1 ATP5MF AIFM1 ACADL ATP5ME NDUFA7 CFH OXCT1 HMGCS2 C9 PLG ANPEP GNA11 F11 SLC6A19 PLCG2 ACAD8 IGF2 BCKDHA NDUFB3 TXN2 NDUFS8 ANK2 APOH FAH LTBP1 MT1G NHERF1 MAOA ACE PRODH2 SDHC SERPINF2 GSTM3 HADHA COL2A1 GLYAT KMO CCL14 COQ6 ATP6V1F ITGA1 ME3 ATP6V1C2 CDH5 MARS2 CES2 WNT16 SOD1 CFD ALDH1L1 ABCC6 FXYD2 CPT2 NDUFA12 NDUFB6 SYNPO COL1A2 SH3GL2 AKR7A3 ACOX1 MTTP PHYH MT-ND3 PTGDS SCNN1G TKFC CHDH QDPR APOA4 COL6A1 EPHX2 HGD IRAG1 FOLR1 THY1 ACSM3 NDUFB7 BHMT2 ACAA1 GALM HIBCH AFMID NDUFB5 HSPA2 MYH11 SLC25A10 SDHA IQGAP2 NAT8 SLC5A1 APOC3 CALML3 UGT2A3 PPA2 RRAS PDE1A ACADS NDUFB11 STX11 DARS2 HADH MAPT NDUFV2 CBR4 NDUFB4 ECI1 SLC23A1 PCK1 ATP5PO AKR1A1 MYLK CASTOR1 COL4A1 GATM RAP1GAP LRP2 HPD COL3A1 VDAC2 CASR GLUD1 NDUFA9 UQCRFS1 ASL ATP1A1 NDUFS2 COQ7 ATP6V1B2 SLC25A5 PIP5K1A UGT2B7 C8A UQCRC2 COL18A1 PSAT1 SLC36A2 REXO2 ATP5F1C DAB2 MCCC2 IDNK PSMB7 MT1F UQCRB PXMP2 CBR3 MME ATP1A2 ABAT DBT CD34 GLS ACSS3 AOC1 APOC1 HSPG2 ACSM2A SUOX ATP6V1A COX6C PDHB ADCY5 C5 HAO2 CYC1 RPE BST1 VARS2 HSD17B8 SUCLG1 GSTA4 MT-ND2 SLC44A2 IDH1 PCCA SLC22A5 NDUFA10 LDHD ENTPD5 SERPINF1 RGN UQCR10 AK2 NPC2 ATP6V1D PLCL1 MRPL17 PHGDH HSD11B2 GRHPR MT-ND1 MPST CALB1 TST NDUFB8 SLC2A2 ATP6V1E1 SUCLG2 ATP6V1H ACSL1 ATP6V1B1 EHHADH MAOB ALDH7A1 ADH1B C6 NDUFV1 MGST1 MCEE AHCY PECAM1 SDC1 ATP6V0D1 SORD COL15A1 SHMT1 UGT1A6 AKR7A2 DLAT ECH1 APOE NDUFS1 ACOT7 SFRP1 SLC27A2 CYB5R1 AASS MCCC1 CDH1 ROR1 RENBP FECH ASPDH AGMAT ATP12A SLC2A5 GSTZ1 ACMSD OXSM RASA4 ATP5F1B ALAD SDHB PDGFRB CRYL1 SLC22A8 NDUFA2 ACTN4 ATP6V0A1 UGT1A7 CUBN NAPSA ACAA2 SLC37A4 CALD1 SLC51B DCXR DHODH DHTKD1 MT1X HOGA1 UGT2B17 APOB DDC ACSM2B FMO5 NDUFV3 ABCC2 IVD SLC22A2 UQCRH CYP4A11 EHD1 GPD1 ACY1 SLC3A1 TMLHE COL6A3 FN1 HSPA9 OGDHL GGT5 COX4I1 MMUT GOT2 IDH2 ALDH2 FH MT1H HNMT TTR PCK2 AK3 UQCRC1 GPX3 LOC102724652 SERPINA5 GGH DAO COX7A1 FABP4 ADSS1 ATP1B1 ATP5PD NQO1 CADM1 ZNF561 HSD17B10 ATP5PB CST3 COL1A1 NDUFA6 REV1 PDHA1 OGDH TFAM ACO1 L2HGDH UAP1L1 GCDH BHMT OAT ATP5F1A GM2A NDUFB1 DUSP9 DPYS BDH1 PIPOX NCALD AGXT ACAT1 LAMA5 ACAT2 BCKDHB MGAM FABP3 LUM ECI2 LAP3 COX7C EARS2 ATP5MG EHD3 ECHDC1 NDUFS4 QPRT CAT ALDH8A1 GK NDUFA11 NDUFB10 PCYOX1 NDUFA13 NDUFAB1 BCL3 ALDH5A1 DGLUCY SUCLA2 ALDH4A1 ATP5PF ARG2 ACADSB ATP5F1D AK4 EPHX1 ALDH6A1 ARPC1A SHMT2 MYL9 SAT2 PPP1R14A NDUFB9 COX20 PKLR GNPDA1 COX6B1 COL6A2 SERPIND1 ACOT1 C8G NHERF2 AGXT2 CYP4F2 COX5A SLC25A20 ATP6V0A4 RRAS2 ACE2 CASQ2 PATJ UPB1 COXFA4 PFKL KHK NAPRT KNG1 ACADM ADH5 MRPS2 ATP6V1C1 COL4A2 APOA2 UQCR11 RDX ASS1 CFHR1 ATP6V1G2 SIRT3 TXNRD2 AIPL1 GNG12 COX7A2 AUH MT-ND5 MMAB UQCRQ NDUFA5 TNXB NADK2 ALDOB MOCS1 FARS2 SLC25A4 ACOX2 MIOX AOX1 NDUFB2 ADH6 SELENBP1 CACNA2D1 COA6 GLYCTK CCN2 ENPEP AOC3 RARS2 LDHB XPNPEP2 FBP1 ENPP6 HSPD1 COX5B AMT DES SERPINC1 SCO2 LAMB2 KCNJ15 ALDH9A1 SLC4A4 FMO1 DHRS4 FTCD PSMB5 COL14A1 BAIAP2 CAMK2G TUBA4A CGNL1 SLC34A3 ASPA SARDH GLUD2 PRKG1 FAHD1 GSTA2 HPGD PAH ECHS1 FABP1 VTN CRAT MT-CO2 GLDC FHIT UGT1A9 IYD FLNA SYF2 AGPAT3 DPP4 EHD4 PPIF CD46 L1CAM CPT1A NDUFS3 VNN1 GDA NDUFS5 COX7A2L CYBRD1 ALDH1B1 C7 MT-ND6 PCCB ATP6V1G1 HAGH F9 SLC1A5 ACSS1 GGT1 ACTA2 MECOM GSTA1 LYZ NDUFS7 GPT BDH2 DLST HMGCL

Column: CAM4-12-14851-s006.xlsx-all_Pathway2Protein-Gene_name
Caption: enrichment analyses of the DEPs using the GO and KEGG databases (Tables S5 and **S6**)  Table S6  Click here for additional data file
Genes (883): ECHDC1 JUNB GGH MT-CO2 PDGFRB S100A9 MACROH2A1 SF3B4 MT-ND3 NCALD XRCC1 MPG DIS3 TCOF1 ADSS1 MYL9 COL2A1 HNRNPA1 UQCRC1 TAP1 PCNA APOA2 SUCLA2 NDUFV3 DCTPP1 ELANE ECH1 ATP6V1H COL6A3 EARS2 CORO1A ACSS1 PHGDH ACE FABP1 PRPF38B HDAC2 YWHAQ RB1 HLA-DQB1 DLAT COL1A1 CASC3 MET NDUFA12 CMAS DNAJC1 REXO2 PDSS2 YBX3 DHODH APOB SYNPO NADK2 KDM3B GTF2E1 ITGB2 ATP1B1 OGT RPE ACTA2 PAPOLA SLC23A1 ATP5MF XPC LPCAT1 ALDH3B1 PATJ CASQ2 TUBB SIPA1 SLC1A5 UQCRH TMLHE UPB1 GSTM3 CNOT7 PSMB10 SLC27A2 MCM3 NAGLU DCK ITGB5 CHDH NDUFB1 NPC2 CA2 STK3 PYGB RPA1 GM2A BCKDHA IYD NDUFS8 CRYAB BDH2 DCXR PRMT1 RPS15 TUBB4A APOC3 COL1A2 ROR1 YWHAH APOH SLC22A8 BBOX1 CTSG STAT1 LYZ TPK1 ADH6 DHRS4 UBE2I VTN GRHPR BCL2 ACSL1 CPT2 BUD31 SLC36A2 TOP2B ATP6V1C2 ITGA3 ATP5MG GNA11 BST1 ELOVL1 MT-ND1 IDH2 CFH RPL36A TFRC ATP5F1C DHTKD1 RRAS2 DAB2 BMS1 OXCT1 FHIT RAB31 ATP6V1B2 MMAB MGST1 GAA ACSM2A REV1 CPT1A ABAT NHP2 GSTZ1 FH MRPS2 MIOX MAP2K6 EDC4 TMSB4X SNU13 COL18A1 CD34 SCNN1G UGT1A7 TNFRSF12A PML NDUFS2 FAH CAPN1 COX7A2L MCM2 SLC6A19 MT-ND6 RPS24 AMPD3 PCBP2 RPL26 COQ7 QDPR MT-ND2 RPS5 COX6B1 ITGAX CES2 EXOSC1 RPL32 TXN2 GATM GUCY1A1 GTF2I GPT ATP5F1D UAP1L1 NDUFV2 CFHR1 ITGAL CNOT9 PDGFA PCYOX1 SLC4A4 L1CAM AMT LMNA COQ6 SUMO1 IQGAP2 MACROH2A2 NOP56 FAHD1 NDUFA9 DGLUCY CGNL1 NUCLEOLIN MYH10 SF3B5 POLR3B SDHC SLC44A2 SEC24D PCCB RHEB MCCC1 CAMP SLC25A20 PECAM1 NDUFB4 RPLP1 ATP5PB ATP12A ACSM2B S100A8 ACSM3 PGM2L1 TXNDC12 OXSM SRPRA CDC23 ACSS2 GALM NCF4 NAPRT PCK2 LMNB1 CDH5 NDUFB7 PDHB ENTPD5 UQCRQ ASPA LRRK2 IL4I1 CTNNBL1 MCEE RPL11 PHYH AGPS SUCLG1 ACLY LIPA NDUFA6 HMGCS2 SOD1 RPL27 GPX3 CDH1 RPS9 ALDH1B1 TKT COX7C COA6 NDUFS6 VKORC1 VNN1 STT3B BCL3 PFKP GLYCTK ACE2 SUCLG2 GGT5 PRPF6 DHX15 ATP6V1F RPLP0 SHMT1 ZMAT2 FBP1 PYCARD AK4 RUVBL1 XRCC5 HOGA1 DKC1 GSTA2 AKR1A1 NDUFA5 NLGN2 PKM TRAM1 PYGL NTHL1 HNRNPU KNG1 ALDH4A1 SCIN MT1G MAPT EHHADH DARS2 NOP58 PCCA GBP2 MID1 ACAA2 H4C1 ASS1 NDUFB8 SERPINB9 CASTOR1 MCCC2 COX20 CADM1 PFKL CUBN GLDC HGD TXNRD2 HPD LAMA5 GALNT11 ARF5 H3C15 ALDH9A1 ACSS3 IVD DPYD PTPN1 ACOX2 FGF2 GPD1 AK2 ANK2 GGT1 NDUFS1 BLM LSM5 EWSR1 CFD LTBP1 OAS3 ALDH6A1 CALML3 ALDH5A1 PTPRC BLVRA ATP5F1A SERPINC1 CYP17A1 GNG12 ANPEP P4HB EHD1 NDUFA2 HSD17B8 SF3B3 AGXT2 SFRP1 ALDH1L1 HSD17B10 MYO5B HNRNPM GALNT4 PLG NAT8 TAP2 ACADSB MARCKS UGT2B7 NDUFB10 IDH1 BHMT2 RENBP ACAA1 HMGB1 NDUFB9 IGF2 DPP4 COL6A1 ACTB ALPL SDHA GSTA1 MPO C8A ALDOA CDK9 GLUD1 PPIF APOA4 ASL SIRT3 DDB2 F9 RMI2 COL4A2 LOC102724594 FMO5 H2AX SELENBP1 DES COL3A1 PPIH LSM4 MAOA FN1 PIGR ATP6V1C1 DDX5 NDUFS4 NCEH1 ATP1A1 PSAT1 CYBRD1 ENO2 KHK IRF5 LDHD COX5B DUSP3 SEPTIN11 ITGB4 CALB1 COL14A1 BDH1 WDR33 SLC34A3 APEX1 ATP6V1E1 NDUFS5 CBR3 ACAT2 SLC5A1 DBT FOLR1 LAMB2 SLC27A3 SLC3A1 TYMP EHD3 RBM8A L2HGDH PLAT MARS2 AKR7A3 SLC2A2 ADH1B GLUD2 COX4I1 LOC102724652 PPIL2 SRSF2 CBR4 GNPDA1 SLC37A4 IL18 C5 RPL31 ATP1A2 CAD MT1X RGN MYO1D MCU GK KMO TXNIP SNRPD3 PLCL1 SLC51B MGAM NDUFA13 ACADM RARS2 SLC33A1 RAP1GAP GOT2 TBXAS1 ACOT1 DNM1 ACADS PCYT1A SSH3 BAIAP2 NDUFV1 ATP5PO CACNA2D1 HADHA HLA-DRA HK3 NCKAP1L TRIM25 GUCY1B1 RPLP2 WNT16 PAH GLS FUT8 ITGAM DHX38 SP100 GDA THOC3 ECHS1 TAPBP STK4 AHCY CKAP4 NAMPT PRKG1 LRP2 MPST RFX5 SIRPA HSPD1 AHR LPA ATP6V1B1 NDUFB6 SERPINF2 TUBB6 COX6C ALG9 PSMB5 RPL29 PCYT2 SAE1 PC ACY1 AGAP3 DPYSL5 TTR C8G ATP5PF C9 NDUFB3 SDHB EPHX2 ABCC6 PSMB7 AKAP13 EEF2 NAPSA COL4A1 MYO1F CASP1 UQCRC2 ENPP6 ACAD8 DCN HNRNPC HIBCH NQO1 CD46 TKFC PTPN6 PXMP2 DMGDH EHD4 ALDH2 SLC3A2 MT1F FABP3 NDUFB11 COX7A2 AKR7A2 SF3B6 ACADL ARPC1B FCER1G ADCY5 NDUFA10 TUBB3 MME NDUFAB1 ALDH8A1 MYH11 IFI30 ATP6V1G1 LUM SPTLC1 SORD H2AZ2 CRAT XPO5 ASPDH SLC22A5 ENPEP AK3 ATP6V0A4 CYB5R1 PLCD3 F11 ARHGDIA SLC25A4 APOC1 FLNA ALDH7A1 LSM6 TFAM XPNPEP2 NDUFB2 SRSF9 RDX PSMB9 LAP3 CST3 SERPIND1 PIPOX YWHAE HMGA2 LBR CAMK1D SLC25A5 AGMAT TRRAP DSC2 EPHX1 SLC2A5 IRAG1 MBOAT7 UBA3 PDIA4 RPL35 OAT COA4 FMO1 AOX1 ACO1 AUH TST FABP4 SAMHD1 SEPTIN7 FCGR3A SMARCD1 H2AC7 SH3GL2 GLYAT PFN1 PLCG2 ATP6V1G2 MT1H SHMT2 SERPINA5 PPID DLST RASA4 PPT1 MMUT ACOT4 OGDH NDUFS3 C7 ATP5F1B RAB3D PLXNA1 YWHAG CHMP4B TUBA4A ATP5PD PBRM1 FERMT3 GCSH HSPG2 MTTP ATG7 MYLK QPRT APOA1 HSD11B2 AIPL1 HAO2 GCDH JAK1 H2AC25 FLOT1 APBB1IP ACTN4 AOC3 PKLR ITGA1 XYLB UQCRFS1 RAB11FIP2 AGPAT3 DAO MAP3K5 NHERF2 ANTXR1 CYP4F2 ACOT7 ECI2 UGT2B17 L3HYPDH VAV1 DHX58 EGFR FTCD ERO1A ZNF768 ACO2 CSK FLOT2 MT-ATP8 HLA-B KPNB1 PPA2 HAGH PRODH2 HNMT RPL28 LDHB CDS2 STAT6 FMO4 MAOB MT-ND5 PLOD3 RPL4 SDC1 PCK1 SRSF1 COL6A2 MRPL17 IDNK DDC UQCR10 SMAD5 CYP4A11 ARHGDIB RBMX ATP6V1A CASR ATP5ME UGT1A6 CYBB KCNJ15 EFTUD2 TRAF2 COXFA4 EIF4A1 PTGDS YWHAZ CCL14 STX11 ACAT1 DCP1A U2AF2 C6 FXYD2 ETV6 UQCRB HPGD ABCC2 ARG2 CCN2 BCKDHB CTSD NDUFA11 ACMSD LIG3 NNMT MAPKAPK3 CYC1 MTHFS SRSF3 ME3 MECOM VWF ITPR3 LCP2 TAX1BP1 POLR2E AOC1 XRCC6 MMP9 ACTG1 KYNU MCM6 SRRM1 DVL2 HLA-DMB VARS2 FECH RRAS APOE SOAT1 AMACR PDHA1 PDE1A ATP6V1D NDUFA8 FAU COL15A1 PPIP5K1 ATP6V0A1 HSPA9 ALDOB AKR1D1 TNXB RBBP4 NDUFA7 ACOX1 BHMT SERPINF1 ECI1 CD55 ALAD PLOD2 SLC25A10 AIFM1 CAT UGT1A9 ATP6V0D1 UGT2A3 RBM28 CETN2 COX7A1 CALD1 SYF2 SUOX SLC22A2 ARPC1A SEPTIN9 AGXT COX5A CD63 KRT18 NHERF1 MAX DPYS OGDHL SCO2 PIP5K1A HADH UQCR11 MOCS1 ALOX5 ITGB8 GAR1 LYN CTSZ NDUFB5 FARS2 DUSP9 COLGALT1 RPL23A THY1 ZNF561 FHL1 CRYL1 PLD3 KYAT3 MAML1 GSTA4 AASS DCAF1 CAMK2G RPL6 EVL SAT2 ADH5 PPP1R14A AKR1C1 SFN TGM2 PARP4 NDUFS7 HSPA2 MSI2 AFMID VDAC2 HMGCL LSP1 SARDH

Column: CAM4-12-14851-s001.xlsx-PRCC_Ca_vs_PRCC_N-Gene_name
Caption: and 883 downregulated proteins (12.50% and 16.70% of 5285, respectively) (Figure 2B and Table **S2**)  Table S2  Click here for additional data file
Genes (1535): TXNIP FBXO22 RIN2 SLC27A3 ATP6V0D1 GLS HAGH CALB1 UGT1A6 COLGALT1 TMLHE HINT2 UPB1 QRICH1 HNRNPA1 HNRNPU CMAS SLC5A8 ALDH2 PRPSAP1 GATD3 ADD1 BCAM MICU2 GPNMB SLC37A4 PITPNM1 GGACT ATP8A1 NDUFS1 AFG3L2 BRD4 PCK2 HTATIP2 PTGDS PEBP1 ESYT2 SLC22A6 DKC1 CCDC43 SMIM12 ALOX5 SAT2 TMSB4X RNF20 STMN2 IDH1 CUBN MCCC2 CAPN1 DAB2 GSTA1 KRT18 CNOT9 NDUFA10 KHDRBS3 COL3A1 MAML1 RAB3D IL4I1 GSTA2 XPNPEP2 HOPX STAT6 OPA3 EPHX2 SLC25A4 LCP1 KCNJ15 TMEM160 NUDC MCCC1 CETN2 GPRC5C GDA TMEM126A COQ6 PDK3 CYP17A1 ANXA3 HABP4 IFI30 NDUFB2 BZW2 PAH ARHGDIA DDX50 ATP5ME ACMSD ZNF768 OAT CDH6 SLC75A1 JPT2 SLC17A3 ANXA2 DNAAF5 SRSF9 PTPRC NDUFB3 NID1 RPL6 PEBP4 TRAF2 SLC2A5 MGAM SGCE S100A10 FCER1G DPT AMPD3 GALNT4 ASCC3 COQ8A TOP2B NES ZNF185 GRWD1 SLC4A4 SERPINB9 DUSP9 COX5B THY1 NELFCD AHNAK2 CHCHD3 SLC6A19 SLC5A9 CEP162 SELENOH RBP4 BCL3 ACTB GNG12 CASR AGXT COX7A2 YTHDF3 RAVER1 FAM50A PFKP NAMPT EXOC1 KMO SARDH COX7C ARPC1A BDH1 CAPS WDR73 SLC3A1 LRWD1 MYEF2 EDC4 TNFRSF12A VAV1 ENPP6 MTHFS MYO9B FUOM SLC12A3 TINAGL1 CLPTM1 CALML3 DPP9 GGT1 SMARCA1 YWHAG LAP3 NUDT6 SRI SLC36A2 ACAD11 GLYCTK CBR3 SSH3 ACOT11 TRIM22 PDGFA DCXR SLC25A1 RNASE2 EGFR MAP2K6 KATNA1 OSBPL10 FMO1 LAGE3 RB1 SLC39A5 HIBCH SLC47A2 S100A9 POLR2E AKR1C1 ELOVL1 RMND1 ZHX2 CYB5A GAR1 RDX MROH1 ITGAX NDUFAF8 MAP3K5 LRRK2 CRYAB PCYOX1 FBLN5 ACP6 SNCG MRPL17 RPL27 PIGR MAPKAPK3 ARG2 RBMX WDR54 HSPD1 ATP5F1D SLC22A2 WDR19 TNS2 C8orf82 RSL1D1 ARHGDIB C2CD2L MT1F FAM162A NDUFB10 COX6C PDIA4 CSRP2 PTPN18 ACTA2 TAP2 NDUFA12 PON2 NDUFB11 LBR HPX DCTPP1 CAPG COL6A3 SLC13A3 ACY3 TRAM1 MACROH2A2 PPP1R8 TMEM176B GALM PDGFRB SELENOO FGF2 ITGB4 PIPOX HEATR6 TFRC PNMA2 PKM SYNM KCTD12 CPT1A COL6A1 L1CAM MYDGF PTMS PTCD1 SLC25A13 ABCC2 TTC39A MGP PLAT HSPA12A GIMAP2 DNAJC8 BUD31 TMED5 NOP9 RUVBL1 HMGCS2 MFGE8 GPX3 ERAP1 NHERF1 MISP3 MBD1 RECQL FECH MYO1F D2HGDH GPRIN3 CLYBL SLC23A1 DMTN WDR91 HMGN1 CMBL VIL1 MCM3 ACOT7 MYOF IQGAP2 PLCD3 C11orf16 BPHL ACAA2 PLS3 GSTM3 IDNK MFAP4 NPEPPS HMGCL TGM2 MORF4L2 PDLIM7 S100A8 HNRNPR GTF3C3 XPC NDUFS8 RPL32 A1CF ADD3 NNMT BST1 RPL36A PSMB10 PDSS2 CDH16 HPD GRB7 PPIC HMGB1 RBM8A ACADL P4HB GTF2I ACLY RCC1 PDLIM2 PRXL2A PLD3 PDHX NASP UGT1A7 LOC102724652 GRN SAMHD1 UQCRFS1 NCALD EARS2 SORD PGPEP1 SPATS2L ITGAL VAT1L CAT SLC5A11 SFXN1 LMNB1 DUSP3 CYP4A11 ACAD8 SEPTIN11 NDUFV3 RPS24 ACSS2 TUBA4A SCO2 IRAG1 POGLUT2 PSMB7 RASIP1 POLR3B DCP1A MAOB FKBP9 CTNNBL1 AKR7A2 KIF2A NOLC1 AIG1 RBM15B AEBP1 MTARC2 DNM1 TPK1 RBM19 LYN NDUFA7 NQO1 TUB ALAD DPYS ITGB2 PCCA LEO1 GSTZ1 H2AX TIMM9 FBLN1 U2AF2 PPT1 C9 GRPEL1 ATP6V1G1 PRUNE2 CEP170 ACSM2B PSAT1 NPC2 ENPEP HMGA2 CACNA2D1 TOMM5 H4C1 SLC3A2 L3HYPDH CKAP4 SDHC DHODH SLC22A5 NUDCD3 GAA CTSD HSPG2 RBM15 SLC5A2 AASS TOR4A SLC6A6 CCDC40 NDUFA2 FAHD1 TMED3 MYO1D RPL28 DEK HVCN1 GLDC APOBR SYNE2 PIP5K1A STAT1 ARHGEF5 LTBP4 FMO5 SLC2A9 LTF SCPEP1 CHCHD6 TES FARS2 FHL3 CTBS PLEKHH2 JPT1 ITGA1 OGN SRSF1 SLPI PHYH SFN ATG7 GOLM2 S100A12 EWSR1 COXFA4 FABP1 ACOT13 ACE2 AKAP5 LSM6 CASP1 BMS1 GUCY1B1 CLEC3B NDUFA5 TGFBR3 ITPR3 CLIC6 STT3B CD5L CDHR5 PDZK1IP1 UGT1A9 PCYT1A MT-ND2 EVPL ILF3 SPRYD4 VNN1 SRRM1 AIPL1 PPRC1 BCKDHB COL1A1 MRPS2 ADCY5 TSPAN9 NLGN2 SP100 FN3K ALDH6A1 PRODH2 ENO2 WDR87 FN1 SIRT3 PSMB9 MCEE ESPN TRIM66 GCHFR DDX3Y HADHA SELENBP1 ALDOA BOD1L1 DHTKD1 ORMDL3 AK4 TYMP WDR18 HSPA9 SNU13 HDAC2 LRRFIP1 CDHR2 LAMB2 ACSL1 RALY ISOC1 BCL2 AUH DHX38 MFAP5 HGD MIX23 ATP5MG COMTD1 GTF3C2 AGMAT C5 FOLR1 STX11 RAP1GAP RGN VARS2 BSND PCCB ECH1 WDR33 DES GNPDA1 BPI SLC5A10 PYURF ECI2 HNRNPC SUCLA2 YWHAZ ESRRA ATP5MF DDC NHERF2 LSM4 SON CDC42BPG ATP5F1A ANPEP AHR MYH11 GUCY1A1 DHX15 OLFML1 GNA11 SEPTIN10 KRR1 PC PPID BGN ACE LDHB FCGRT NPHS2 DCN RENBP RNASE6 MVP COA4 OGDHL LUM SLC22A8 ATP5MJ MACROD1 SFPQ RMI2 TUBB6 MT-ND3 SRSF2 HSD17B8 DDB2 HLA-DQB1 UQCRH NIT1 ABAT DHRS4 MOCS1 ASL COL14A1 PCOLCE NDUFB8 BORCS5 SET ATP6V1F PPM1G ACADS RBM28 EVL UQCR11 SRPRA GPD1 SULT1C2 TKT ALDH7A1 HSD17B10 LUC7L2 HLA-DRA CHCHD4 PDZK1 PLG TAP1 ROR1 NCEH1 DLAT OAS3 PXMP2 C11orf96 AHSG AZGP1 ACO1 CAVIN3 HDGF CCDC9B CHMP4B ATP12A GCDH PRELP AKAP13 ACSM3 EIF4A1 SLC22A12 SF3B4 SLC34A3 FGGY PYGL CRAT SOD1 TPD52 CASC3 ARMCX1 TBC1D10A PLOD3 SH3GL2 PA2G4 PLEKHG4B COL15A1 EHD1 SMIM24 DDX5 KDM3B DECR1 OGDH GATM SMARCD1 SERPINF2 FABP4 H1-0 CASTOR1 COL4A2 BKGD PFN1 ACOX2 MYO5B MPO SAE1 ZNF207 H2AC7 SERPINF1 TNS1 PTBP3 NCF4 PURB ANXA4 SCIN MT1H SF3B5 HSDL2 SLC47A1 APOA4 C11orf98 MGST1 BLM AZU1 ADH1B RPL26 RPGRIP1 PCNP SDR39U1 KHK BACC1 SCNN1G CRYL1 PET100 PRPF38B GM2A BHMT2 TIMM8B HNRNPF COX5A AFAP1L2 DPP4 ELANE RBBP4 KPNB1 EEF2 NDUFS2 LMNA RPLP0 ME3 TRIM25 NAA25 AMACR SIGIRR SBSPON ATP6V1G2 ARIH1 CISD3 SAA4 ARSF FXYD2 TXNRD2 MCU YWHAQ MARS2 NDUFA8 PPIF FHL1 NDUFA9 CBX6 ETFB SNRPD3 ALDH4A1 NDUFV1 TXN2 SLC51B MTSS1 XPO5 HMGA1 RABGEF1 UBA3 STK3 PDHB MT-ND5 DLST PPP1R14A LPCAT1 SLC5A1 SMAD5 SEC24D MYO7A UGT2B17 GFM1 ACSS1 IKBIP ZFP91 CRYZ AFMID CCNK LRRFIP2 METTL16 PYGB COQ7 OXNAD1 RIMOC1 XRCC1 MACROH2A1 TAX1BP1 TUBB ARFIP2 ZMAT2 NUTF2 APBB1IP UQCRB TLK2 ACOX1 SOD3 ZBTB20 MTMR10 GALNT11 TSR1 SEPTIN9 HNRNPM AIFM1 ANXA5 RPL31 CBR4 CYB5R1 TOP1 CDS2 ERGIC3 PPIH ITIH4 APOO COTL1 GLRX3 ASPA ENDOD1 AMT PDK2 FLII SF3B6 DYSF SMPDL3A TSSK4 PPP1R14B BLVRA DPEP1 PTER TPBG C8A GLTP VKORC1 ACSF2 PHIP DPYSL5 CAMP ANK2 GLOD5 FAH AK2 CBX1 PTGR3 CYSTM1 MICOS10 XYLB UMOD LTBP2 PPIP5K1 PLCL1 ATP6V1C2 AKR1A1 APOA2 TUFM PTPN1 PCK1 LRPPRC ORMDL1 ATXN2L EPB41L3 CLTRN EHHADH CADM4 REEP6 SLC25A10 TMEM43 PCYT2 ATP5IF1 EHD4 ATP6V1D NTHL1 BHMT C8G CNOT7 YWHAH BBOX1 CALD1 IRX5 PKLR NOM1 RNF213 LSP1 UQCRC1 MDK ATP5PF APMAP WDSUB1 ANG RBM3 ESYT1 S100P NDUFS5 SART3 TMEM120A MME AKR7A3 SLC12A1 CAMK2G UAP1L1 LYPLAL1 NDUFA13 SOSTDC1 EXOSC1 SMARCA5 PALM3 ATP1B1 FLOT2 LETM1 TTC9 SUCLG1 PLXNA1 KIF21B HMGB2 YWHAE RPA1 USPL1 HSPB6 EXOC4 LAIR1 ALDH3B1 CASQ2 ETFDH YY1 PGM5 CTSG CD55 MPG COL4A1 CYBB SYNGR2 SIK3 L2HGDH AP5Z1 CCZ1 ATP1A1 STK4 LAD1 ABR NDUFS3 SYF2 CPB2 EIF4ENIF1 SLC25A20 CHDH HNRNPAB ARF5 AOX1 PSMB5 SPTBN2 LEMD2 SDC1 PNMA8A LPA THSD7A FCGR3A CFHR1 EPB41L2 ABHD11 ACSS3 ATP6V0A1 IDH2 ATP5F1C ACAD10 CCL14 MMUT NUB1 ABCC6 SVIL DDHD2 NDUFB4 UGT2B7 SERPIND1 APOA1 ANKS4B COX7A2L POLR1G COX4I1 SDHA SIRPA PTPN6 DBT AMN ATP5PO LEPROT APOC3 HSD11B2 SLC1A5 DMAC2L OXCT1 ALDH5A1 C11orf52 RIDA AKAP12 ECHDC2 MAX ECHDC1 PRTN3 VWF TSC22D1 MNDA SLC2A2 MTTP GRHPR SUMO1 SEPTIN7 GK FMO4 CD34 REV1 RNASE1 ECHDC3 ATP6V0A4 ZNF561 COX20 RRAS BRD3 KAT7 ACADSB NDUFA11 GGH PDHA1 KYAT3 TAX1BP3 RPL23A LIG3 TKFC SUOX RPL35 ATP5MK NDUFAB1 PDE1A GOT2 CDH13 MECOM AK3 GBP2 SLC13A2 TWF2 SUGCT DDAH1 HNRNPD FUBP1 ASB13 TCOF1 GCA UBAP2L HOOK1 FAHD2A CYRIB OXSM NDUFB5 ELMOD2 GGT5 BANK1 MET VWA8 FUT8 ADSS1 ECHS1 ADH5 NSMCE3 S100A11 TXNDC12 ATP5F1B MBOAT7 PARP9 AOC1 EPDR1 DZIP1 MAOA MTARC1 OGT TAGLN SLC16A7 ACTN4 ADH6 NDUFV2 ATP5PB SERPINC1 CIAPIN1 ITGB8 RPS5 AGPS NIBAN1 GLUD2 DDT RMDN2 SLC33A1 ANP32A SLC25A42 MT1X PPP1R9A VWA1 SLCO2A1 PM20D2 DOP1B SLC27A2 TRIOBP IL18 NUCLEOLIN IBA57 HNRNPL THUMPD1 SLCO4C1 ZNF385B NOP58 APOC1 TIMM21 CGNL1 NAA10 MCUR1 GLYATL1 RPS15 ACO2 SF3B3 CSK RCN1 LRRN4 FHIT WFDC2 ALDH1B1 NHP2 NDUFB6 ATP5PD NCBP3 RPRD1B FASTKD5 TMPO PLVAP NDUFS6 APOH RBP5 MYH10 APEX1 DSC2 AHCY C7 EMCN GLYAT REXO2 EMILIN1 ADAM9 HSPE1 COA6 CFH ACTG1 GLUD1 ANKRD40 SASH3 RPL11 PPA2 CALU COX7A1 CDK9 ARHGAP1 ECI1 FLNA SLC25A3 AGPAT3 YBX3 ATP1A2 ANXA1 PTGR1 SERPINB1 PLEKHA1 TRRAP MT-ATP8 SUSD2 ALPL ALDH8A1 ANP32B NOP56 LOC102724594 RPLP2 ACSM2A H1-3 SERPINA5 MTPN ENTPD5 BCKDHA CERT1 FDX1 GSTA4 FLOT1 SRSF3 C11orf68 HSPA2 HOGA1 GPT PHYHIPL NDUFB1 CHP1 AGAP3 COL6A2 FH CFD MYO7B RRAS2 SCO1 CNN1 ACADM HAO2 RFX5 CES2 JUNB MID1 CTSZ UBE2I SPTLC1 PGM2L1 ATP6V1A SLC25A5 CRYM RASA4 PTGFRN CFAP65 AKR1D1 C19orf33 VDAC2 CA2 DPYD AOC3 NUFIP2 ALDH9A1 LRRC59 ISOC2 MAPT HK3 PBLD DHX58 PARP4 DCK TTC38 THNSL1 SLC44A2 ARL6IP6 TIMM13 LIAT1 BAIAP2 ANXA11 FBP1 RARS2 RPS9 SFXN5 APOE NCDN SOAT1 RBM39 CST3 OLFML3 SPAG7 AHNAK SUCLG2 PPM1K MSRA LYZ ADHFE1 SIPA1 ACAT2 ETFA ACOT4 BAZ2A TTR EFTUD2 PLCG2 MMP9 HPGD EPHX1 LUC7L3 TIMM8A TUBB4A LTBP1 MT-CO2 LAMA5 CBX5 PALM CD63 FABP3 HDHD3 TFAM PPIL2 KNG1 NDUFS7 IGSF8 IRF5 DNAJC11 HLA-B NAGLU CYP4F2 NADK2 RPL4 NOSIP F11 DIS3 CSRP1 ATP6V1C1 MPST COBL MAIP1 SLC5A3 NIPSNAP1 HRG TET1 PYCARD TBC1D5 CDC23 H2AZ2 PRDX3 SHMT1 CORO1A PDXDC1 ALG9 ASPDH NDUFB7 TMEM102 PATJ PLOD2 CHD2 CPT2 PROM2 MTA1 PEPD UGT2A3 MTX1 SFXN2 ITGAM HNMT AMBP ATP6V1B2 FOXK1 TUBB3 CCDC86 NRM PECAM1 MSI2 NDUFA6 EPCAM ARL2BP COL18A1 F9 MT-ND1 AGXT2 CAGE1 EHD3 NAPSA HMGB3 CADM1 TCEA1 C6 PPP6R3 PRMT1 TBXAS1 MRPL57 VWA5A MTCH2 ANTXR1 COX6B1 SLFN5 H3C15 TNXB LSM5 NPTN CD180 MCM6 KGD4 ARPC1B ETV6 MARCKS DAO ISCA2 ATP6V1E1 ATP6V1H ASCC1 UQCR10 ALDOB HM13 PKD2 DVL2 DGLUCY ACAT1 ACY1 NQO2 RBPMS GLRX EHBP1L1 H1-2 TAPBP BDH2 MTRES1 RPL29 DOCK11 NDUFS4 JAK1 HP1BP3 IGF2BP2 SLC43A2 MYL9 RAB6B SUPT16H PHGDH PCBP2 WNT16 SSRP1 NAA15 RHOF PAPOLA PCNA VTN NAPRT IVD CAMK1D SLC5A12 DARS2 LCP2 PRPF6 PHYHD1 ABHD10 PML UQCRQ LMTK2 HSD17B14 PLIN3 DMGDH DNAJC1 ACAD9 HADH NDRG3 MT-ND6 DDX21 H1-10 HDHD5 IYD TINAG MT1G SMTN SYNPO2 RAB11FIP2 RAB31 H1-5 ARHGEF17 NFIA FAU ADARB1 IMMT MIOX MYLK APOD QPRT KYNU NCKAP1L GALK2 SCRN1 FTCD RPE CAD MCM2 THOC3 MYBBP1A SDHB LDHD CDH1 SH3TC1 SHMT2 PFKL PBRM1 PHF12 COL2A1 MMAA BAZ1B GTF2E1 XRCC6 RAB3IP SDHAF1 CCN2 GCSH ASS1 SFRP1 SYNCRIP ATP6V1B1 SYNPO IGF2 H2AC25 CD46 RHEB TSLIG3C DDX17 DCAF1 UQCRC2 LIPA QDPR CMTM4 ERO1A CDH5 GSDME BICC1 FERMT3 XRCC5 ANXA6 NRGN APCS H1-1 ITGB5 PDZD2 ITGA3 NUCKS1 FUNDC2 RPLP1 DDR1 CPQ CYBRD1 PRKG1 ALDH1L1 APOB ACAA1 MMAB NAT8 ACOT1 PODXL TARDBP FAM151A NDUFB9 TST S100A6 STAU1 LRP2 COL1A2 FAM186A HLA-DMB PPFIBP1 GIPC2 CYC1 DDX47 FOXRED1
